Gene lists read by software from the paper's tables and supplementary files (Rummagene). Names were converted to human gene symbols, whatever the organism studied; row order is not kept.

Genes (1189): ABCA1, ABCA7, ABCG2, ABL2, ABO, ACAD9, ACHE, ACOXL, ACTA2, ACTL9, ADAD1, ADAM29, ADAM30, ADAMTS14, ADAMTS7, ADAMTS9, ADARB2, ADCY3, ADCY9, ADGRB3, ADH1B, ADH4, ADO, ADRA1B, AFF1, AFF3, AFM, AGAP1, AGBL1, AHI1, AIRE, AJAP1, AK8, AKAP7, ALDH2, ALDH7A1, ALPK1, ALPK2, ANK1, ANK3, ANKRD11, ANKRD27, ANKRD55, ANKS1A, ANO2, ANO6, ANP32A, ANTXR2, ANXA3, AOPEP, AP3S2, APOB, APOBEC4, APOC1, APOE, APOL1, APOM, ARAP1, ARG1, ARHGAP20, ARHGAP31, ARHGAP42, ARHGEF10, ARHGEF37, ARHGEF5, ARID1B, ARID5B, ARL14, ARL15, ARL8B, ARMC2, ARMS2, ARNT2, ARSB, ASAH1, ASAP1, ASIC2, ASTN2, ASZ1, ATG16L1, ATM, ATP2B1, ATP2C2, ATXN1, ATXN7L1, B3GNT2, BABAM1, BACH1, BACH2, BAG3, BAG6, BANK1, BARD1, BATF, BCAP29, BCL11A, BCL2, BCL2L11, BDNF, BET1L, BICC1, BIK, BIN1, BLK, BLTP1, BLTP3A, BMP2, BMP3, BMP4, BNC2, BOLL, BPTF, BRCA2, BRD1, BRINP1, BST1, BTBD9, BTD, BTNL2, C11orf71, C1QTNF6, C1orf94, C2CD4B, C3, C6orf15, C9orf72, CACNA1C, CACNA1D, CACNB2, CACNB3, CALCOCO1, CALN1, CAMK1G, CAMSAP2, CAPSL, CARD11, CARD9, CASP7, CASP8, CASZ1, CBLB, CCDC170, CCDC68, CCDC77, CCDC80, CCDC88C, CCHCR1, CCL2, CCL21, CCND1, CCND2, CCNE1, CCNH, CCNY, CCR1, CCR4, CCR6, CCRL2, CD226, CD244, CD247, CD2AP, CD33, CD34, CD40, CD44, CD58, CD6, CD69, CD80, CD83, CD86, CDC123, CDC25B, CDCA7, CDH12, CDH13, CDH9, CDK6, CDKAL1, CDKN2A, CDKN2B, CDYL2, CEBPE, CELSR2, CENPU, CENPV, CENPW, CEP85L, CETP, CFAP43, CFB, CFH, CFI, CHMP4C, CHRM3, CHRNA3, CHRNB3, CHST9, CIITA, CIMAP1B, CLC, CLEC16A, CLIC5, CLN3, CLNK, CLPTM1L, CLU, CMIP, CMTM8, CNDP2, CNKSR3, CNNM2, CNTN4, COBL, COG6, COL10A1, COL11A1, COL27A1, COL8A1, COPB2, COX11, CPEB1, CPEB4, CPNE4, CPQ, CPS1, CR1, CRACDL, CRB1, CRCT1, CREB5, CROCC, CRP, CRYGC, CSF1, CSF2, CSF2RB, CSMD1, CSMD2, CSNK1A1, CSNK1G3, CTLA4, CTNNA2, CTNNA3, CTSH, CXCL12, CXCR4, CXCR5, CXXC1, CYCS, CYP17A1, CYP24A1, CYP26A1, CYP27B1, CYP2C19, DAB2, DAB2IP, DAP, DCD, DCDC2C, DCHS2, DCSTAMP, DDA1, DDAH1, DDC, DDX1, DDX39B, DDX6, DENND1A, DENND1B, DGKH, DGKI, DGKQ, DIO1, DKKL1, DLD, DMRT1, DNAH11, DNAH2, DNAH5, DNAJC1, DNM1, DNMT3A, DOK6, DOT1L, DPP10, DPP6, DPYD, DRAM1, DSC1, DTNB, EBF1, EBF2, EDC4, EDIL3, EDN3, EDNRA, EFEMP1, EFR3B, EHBP1, ELL, ELMO1, ELOVL5, EMSY, ENOX1, ENTPD6, EOMES, EPAS1, EPHA1, EPS15, EPS15L1, ERAP1, ERAP2, ERBB3, ERBB4, ERCC4, ESR1, ESRRG, ESYT1, ETS1, ETV5, EVI5, EXOC2, EXOC4, EYS, F3, FADS1, FAM13A, FAM47E, FANCL, FARP1, FARP2, FARS2, FAS, FAT1, FBN1, FBN2, FBXL19, FBXO11, FCGR2A, FCRL3, FES, FEZ1, FGF12, FGFR2, FHL5, FLG, FLT1, FMN1, FMN2, FNDC1, FOSL2, FOXE1, FOXF1, FOXP1, FRMD4A, FRMD4B, FSHR, FSTL4, FTCDNL1, FTO, FUT2, G6PC2, GAB1, GAB2, GAK, GALNT17, GALNT2, GARNL3, GATA3, GCH1, GCK, GCKR, GJD2, GLB1, GLI3, GLIS3, GLT6D1, GMPR, GNA12, GNAT2, GNL3, GNPDA2, GPATCH2L, GPC6, GPD1L, GPR20, GPR35, GPR65, GPRC5B, GPSM3, GRAMD1B, GRB10, GRB14, GREB1, GRHL1, GRIA4, GRIK1, GRIK4, GRIN2A, GRIN2B, GRK5, GRM7, GSDMB, GSDMC, GUCY1A1, GZMB, HACE1, HAUS1, HBB, HDAC9, HECTD4, HERC2, HFE, HHEX, HHIP, HHIPL1, HIGD1C, HIP1, HLA-A, HLA-B, HLA-C, HLA-DOA, HLA-DPB1, HLA-DQA1, HLA-DQA2, HLA-DQB1, HLA-DRA, HLA-DRB1, HLA-DRB5, HLA-G, HMG20A, HMGA2, HNF1A, HNF1B, HNF4A, HNF4G, HOXB5, HPSE2, HS6ST3, HSD17B12, HUNK, HYCC1, HYKK, ICOS, ICOSLG, ID4, IER3, IFIH1, IFNGR2, IFNLR1, IGF2BP2, IGFBP3, IKZF1, IKZF3, IKZF4, IL10, IL12A, IL12B, IL12RB2, IL13, IL17REL, IL18RAP, IL1R2, IL1RAP, IL2, IL22RA2, IL23A, IL23R, IL25, IL26, IL27, IL2RA, IL2RB, IL33, IL33R, IL6R, IL7R, ILF2, INA, INAVA, INHBA, INHBB, INO80D, INS, INSR, INTS10, IRAG1, IRF4, IRF5, IRF6, IRF8, IRGM, IRS1, ISM1, ITGA11, ITGA6, ITGA8, ITGAE, ITGAL, ITGAM, ITIH4, ITLN1, ITPR1, ITPR2, ITPR3, JAK2, JAZF1, JCAD, KANK1, KCNE2, KCNE4, KCNH5, KCNJ11, KCNJ2, KCNK16, KCNK5, KCNMA1, KCNMB2, KCNN3, KCNN4, KCNQ1, KCNQ5, KCNV2, KCTD15, KIAA0513, KIF1B, KIF21B, KIF3A, KIF5A, KIFAP3, KLF14, KLK3, KLRC4, KRT85, KSR1, LACC1, LAMA1, LAMA2, LAMA3, LAMC2, LAMP3, LCE3D, LCOR, LDAH, LDLR, LEF1, LEPROTL1, LGR6, LHCGR, LHFPL3, LILRA3, LIN28B, LIPA, LIPC, LMAN2L, LMO1, LMO7, LMTK2, LOXL1, LPA, LPAR3, LPIN2, LPL, LPP, LRATD2, LRIG1, LRP1, LRP12, LRRC32, LRRC4C, LRRK2, LSM1, LSP1, LYPLAL1, LYSMD4, LYZL2, LZTS1, MACIR, MACROD2, MACROH2A1, MAD1L1, MAF, MAGI2, MALT1, MAML2, MAMSTR, MAN2A2, MANBA, MAP1B, MAP2K5, MAP3K1, MAP3K14, MAPK1, MAPT, MARCHF1, MARCHF4, MAST4, MBL2, MBP, MC1R, MC4R, MCCC1, MCF2L, MDM4, MECOM, MED24, MED30, MEF2D, MEIS1, MERTK, MIA, MIA3, MICA, MICB, MIPEP, MLANA, MLLT10, MLN, MLPH, MMEL1, MMP12, MMP16, MMP17, MMP24, MMP7, MOAP1, MOBP, MORN2, MOV10, MPC2, MPHOSPH9, MPPED2, MPV17L2, MRAS, MRGPRE, MRPL14, MRPL37, MRPS22, MRPS30, MRPS6, MRTFA, MS4A6A, MSMB, MSRA, MST1, MTF1, MTHFD1L, MTMR3, MTMR7, MTNR1B, MUC19, MUC22, MX2, MYB, MYC, MYH9, MYL2, MYNN, MYO10, MYO16, MYO1D, MYRIP, MYT1L, NAALADL2, NAT2, NBPF14, NCAM2, NCAN, NCF4, NCKAP5, NDFIP1, NDFIP2, NEGR1, NFASC, NFIA, NFKB1, NFKBIA, NFKBIE, NFKBIZ, NINJ1, NINJ2, NKAIN2, NKAPL, NKX2-1, NKX2-3, NKX3-1, NMRK2, NOD2, NOG, NOS2, NOTCH4, NPAS2, NPAS3, NPC1, NPR3, NR1H3, NR4A3, NR5A2, NRG1, NRGN, NRIP1, NRP1, NRXN3, NSD1, NT5C1A, NT5C2, NT5DC1, NT5DC3, NTN4, NTNG2, NUCLEOLIN, NUP205, NXN, NXPE1, NXPH1, OAS1, OLFM4, OLIG3, OPTN, OR1G1, OR2C3, OR8U8, ORMDL3, OSBPL1A, OTUD3, OVOL1, P2RY2, PADI4, PALB2, PALM2AKAP2, PARD3, PARD3B, PARK7, PARP1, PARP8, PAX2, PAX4, PAX5, PAX9, PBRM1, PCCA, PCDH1, PCDH20, PCDH9, PCNX1, PCSK9, PDE10A, PDE1C, PDE2A, PDE4B, PDE4D, PDE7B, PDE8B, PDGFD, PDLIM5, PDZD2, PECAM1, PECR, PEMT, PEPD, PEX10, PEX14, PEX5L, PFKP, PGM1, PHACTR1, PHF20, PHRF1, PHTF2, PICALM, PIEZO2, PIGQ, PIGU, PIK3C2A, PIK3CG, PINX1, PITX2, PKIA, PKNOX2, PKP1, PLA2G4A, PLA2G6, PLA2R1, PLCE1, PLCL1, PLCL2, PLD4, PLEK, PLEKHA7, PLEKHG1, PLPP3, PLS1, PMAIP1, PML, POC5, POLQ, POLR1H, POLR3B, POU3F1, PPARG, PPM1A, PPM1F, PPM1L, PPM1M, PPP1R3B, PPP2R2B, PPP2R5C, PPP4R3B, PRC1, PRDM16, PRDX5, PRF1, PRKAA1, PRKCB, PRKCQ, PRKD2, PRKG1, PRKN, PRL, PRLHR, PRMT6, PRNP, PROCR, PROM1, PRRC2C, PRSS1, PRSS16, PRSS3, PRSS53, PRSS56, PSCA, PSMB10, PSMB9, PSMD6, PSMG1, PSORS1C1, PSRC1, PTBP2, PTER, PTGER4, PTGES3, PTGFR, PTHLH, PTPN2, PTPN22, PTPRD, PTPRG, PTPRK, PTPRR, PTTG1, PUS10, PVR, PXK, PYHIN1, RAB32, RAB4B, RABGAP1L, RAD23B, RAD51B, RALY, RAP1A, RARB, RASGEF1B, RASGRF1, RASGRP1, RASGRP3, RASIP1, RBBP8, RBFOX1, RBM38, RBM45, RBMS1, RBMS3, RBPJ, RBX1, RDH5, REEP5, REL, RELN, RERE, REST, RFC3, RFPL4A, RFTN1, RFX6, RGS1, RGS14, RGS17, RGS6, RHOB, RIN3, RIPK2, RIT2, RMI2, RNASET2, RND3, RNLS, RORA, RORB, RPGRIP1L, RPH3AL, RPLP1, RPS6KA4, RPS6KB1, RPTOR, RREB1, RSU1, RUNX1, RUNX3, RYR2, SAE1, SALL3, SAMD12, SASH1, SBSPON, SCAMP3, SCARB1, SCN1A, SCN7A, SCO1, SDC4, SDCCAG8, SDHAF4, SDK2, SEC16B, SELL, SEMA4F, SEMA5B, SEMA6A, SERINC2, SEZ6L, SEZ6L2, SFMBT1, SFPQ, SGCG, SH2B1, SH2B3, SH3GL2, SHISA6, SHTN1, SIAE, SIDT1, SIRPG, SIX1, SKAP1, SKAP2, SLA, SLAIN2, SLAMF6, SLC10A2, SLC14A1, SLC15A4, SLC16A8, SLC17A4, SLC1A1, SLC22A1, SLC22A23, SLC22A3, SLC22A5, SLC28A1, SLC29A3, SLC2A9, SLC30A7, SLC30A8, SLC35F4, SLC39A11, SLC39A8, SLC41A1, SLC43A3, SLC45A2, SLC4A7, SLC6A15, SLCO3A1, SLCO6A1, SMAD3, SMOX, SMYD3, SNCA, SNTB1, SOCS6, SOD1, SOD2, SOD3, SORBS1, SORCS1, SORL1, SOX17, SOX5, SOX8, SP140, SPATA2, SPIB, SPON1, SPP2, SPRED2, SPRY2, SPSB1, SPSB4, SPTBN1, SRBD1, SRR, ST18, ST3GAL4, ST6GALNAC3, STARD13, STAT3, STAT4, STK10, STK36, STMN2, STOX1, STX17, SUGCT, SUPT3H, SUSD2, SUV39H2, SV2C, SVEP1, SYK, SYNE1, TAB1, TAB2, TACC3, TAFA5, TAGAP, TBC1D1, TBC1D8, TBCE, TBKBP1, TBL1XR1, TBX5, TBXAS1, TCF21, TCF4, TCF7, TCF7L2, TDRD9, TECRL, TENM4, TENT5A, TERT, TET2, TF, TFAP2B, TFCP2L1, TFEB, TFF1, TFRC, TG, TGFB1, TGFBR2, TGFBR3, TGM5, THADA, TICAM1, TIGAR, TIMMDC1, TIMP3, TIPARP, TJP2, TLE4, TLL1, TLL2, TMC2, TMCO1, TMEM108, TMEM17, TMEM18, TMEM232, TMX3, TNFAIP2, TNFAIP3, TNFRSF10A, TNFRSF11A, TNFRSF11B, TNFRSF14, TNFRSF1A, TNFRSF21, TNFSF11, TNFSF13, TNFSF14, TNFSF15, TNFSF18, TNFSF4, TNIP1, TNKS, TNRC6B, TNXB, TOB2, TOMM40, TOP6BL, TOX, TOX2, TOX3, TP53INP1, TP63, TRA, TRAF1, TRAF3IP2, TRAM1L1, TRANK1, TRIB2, TRIM26, TRIM66, TRIM8, TRPM8, TSBP1, TSC1, TSHR, TSLP, TSPAN18, TSPAN2, TSPAN32, TTC28, TTLL7, TWSG1, TXNRD2, TYK2, TYR, UBASH3A, UBE2D1, UBE2E3, UBE2L3, UBE2Z, ULBP3, ULK4, UMOD, UNC13A, UNC5B, USP12, USP25, VAMP3, VAT1L, VAV3, VEGFA, VEZT, VIPR2, VPS53, VRK2, VTI1A, VWA8, WAPL, WASL, WDFY4, WDR12, WHRN, WNT3, WNT4, WWOX, XXYLT1, YAP1, YDJC, ZBED3, ZBTB10, ZBTB17, ZBTB20, ZBTB38, ZC3HC1, ZDHHC21, ZDHHC6, ZEB2, ZFAND3, ZFAND6, ZFHX3, ZFP36L1, ZFP90, ZGPAT, ZHX2, ZMAT4, ZMIZ1, ZNF230, ZNF248, ZNF365, ZNF438, ZNF490, ZNF516, ZNF665, ZNF746, ZNF774, ZNF804A, ZNF804B, ZNF827, ZNF98, ZPLD1, ZPR1, ZSWIM6, ZZZ3
Column: pcbi.1004259.s016.txt--resolved_gene
Caption: recency. In order of confidence, associations were overlapped by their windows into disease-specific loci (**S4 Data**)  Processed GWAS Catalog loci.Loci-disease associations. The file includes the gene resolution information for each loci including the studies and SNPs underlying the association.(TXT)  Click here for additional data file

Genes (827): ABCA1, ABCA7, ABCC4, ABCG2, ABL2, ABO, ACAD9, ACHE, ACOXL, ACTA2, ADAM29, ADAMTS14, ADAMTS9, ADCY9, ADGRB3, ADH4, ADRA1B, AFF1, AFF3, AGAP1, AGBL1, AJAP1, AK8, AKAP7, ALDH2, ALDH7A1, ALPK1, ALPK2, ANK1, ANK3, ANKRD11, ANKRD50, ANKRD55, ANKS1A, ANO2, ANO6, ANTXR2, ANXA3, AOPEP, AP3S2, APOM, AQP4, ARAP1, ARG1, ARHGAP20, ARHGAP31, ARHGEF10, ARHGEF37, ARID5B, ARL14, ARL8B, ARNT2, ARSB, ASAP1, ASB3, ASIC2, ASTN2, ASZ1, ATM, ATP2B1, ATP2C2, ATXN1, ATXN7L1, BABAM1, BACH1, BACH2, BAG3, BANK1, BARD1, BATF, BCAP29, BCDIN3D, BCL11A, BCL2, BCL2L11, BDNF, BIK, BMP2, BMP4, BPTF, BRD1, BRINP1, BRINP3, BTBD9, BTD, BTNL2, C1QTNF6, C1orf94, C3, CA8, CACNB2, CALCOCO1, CALN1, CAMK1G, CAMSAP2, CARD11, CARD9, CASP7, CASZ1, CBLB, CBLN2, CBX7, CCDC88C, CCHCR1, CCND1, CCNY, CCR4, CCR6, CD247, CD2AP, CD33, CD40, CD58, CD80, CDC25B, CDCA7, CDH12, CDH13, CDH9, CDK6, CDKAL1, CDKN2A, CDKN2B, CDYL2, CENPF, CENPU, CENPW, CEP57L1, CEP85L, CFAP43, CHRM3, CHST9, CIITA, CLC, CLEC16A, CLIC5, CLNK, CLPTM1L, CLU, CMIP, CMTM8, CNDP2, CNKSR3, CNNM2, CNTN4, CNTN5, COBL, COG6, COL11A1, CPEB1, CPNE4, CPS1, CR1, CREB5, CROCC, CRP, CRYGC, CSF2RB, CSMD1, CSMD2, CSNK1A1, CSNK1G3, CTLA4, CTNNA2, CTNNA3, CTSH, CWC22, CXCL12, CXCR4, CXCR5, CYCS, CYLC2, CYP24A1, CYP26A1, CYP2C19, DAB2, DAB2IP, DCD, DCDC2C, DCHS2, DCLK2, DCSTAMP, DDA1, DDC, DDX1, DDX39B, DENND1A, DENND1B, DGKH, DGKI, DGKQ, DIO1, DKKL1, DNAH11, DNAH2, DNAH5, DNM1, DNMT3A, DOK6, DOT1L, DPP10, DPP6, DRAM1, DSEL, DTNB, EBF1, EBF2, EDAR, EDC4, EDNRA, ELMO1, ELOVL5, ENOX1, ENTPD6, EPAS1, EPHA1, EPS15, EPS15L1, ERAP1, ERAP2, ERBB4, ERCC4, ESR1, ESRRG, ETS1, EXOC4, EXOC5, EYS, FAM13A, FAM174A, FANCL, FARP1, FARP2, FBN1, FBN2, FBXO11, FBXO8, FCGR2A, FCRL3, FGFR2, FHL5, FLT1, FMN1, FMN2, FNDC1, FOXL1, FOXP1, FRG1, FRMD4A, FRMD4B, FSHR, FSTL4, FTCDNL1, FTO, GAB1, GAB2, GAK, GALNT2, GARNL3, GATA3, GCH1, GCK, GCKR, GJA1, GLB1, GLI3, GLRX3, GLT6D1, GNAT2, GNPDA2, GPC6, GPD1L, GPR35, GRAMD1B, GRB10, GRB14, GRIA4, GRIK1, GRIK4, GRIN2A, GRK5, GRM7, GSDMC, GUCY1A1, GZMB, HACE1, HAUS1, HDGFL1, HERC2, HFE, HHIPL1, HIGD1C, HIP1, HLA-A, HLA-B, HLA-C, HLA-DQA1, HLA-DQA2, HLA-DQB1, HLA-G, HMG20A, HMGA2, HNF1B, HNF4G, HOXB5, HPSE2, HS3ST3A1, HS6ST3, HSD17B12, HYCC1, ICOSLG, IER3, IER3IP1, IFIH1, IGF2BP2, IGFBP2, IL10, IL12A, IL12B, IL12RB2, IL13, IL1RAP, IL2, IL23R, IL25, IL2RA, IL2RB, IL33, IL6R, IL7R, ILF2, INHBA, INSR, IRAG1, IRF8, IRS1, ISM1, ITGA11, ITGA6, ITGA8, ITGAE, ITGAL, ITLN1, ITPR1, JAK2, JAZF1, JCAD, KBTBD8, KCNA3, KCNE4, KCNH5, KCNJ11, KCNK5, KCNMA1, KCNMB2, KCNQ1, KCNQ5, KIAA0513, KIF21B, KIFAP3, KLF10, KLF14, KLF4, KLF6, KLRC4, LACC1, LAMA1, LAMA2, LAMA3, LAMC2, LAMP3, LCOR, LDAH, LDLR, LEF1, LEPROTL1, LHFPL3, LILRA3, LIN28B, LIPA, LIPC, LMO1, LMO7, LMTK2, LOXL1, LPA, LPAR3, LPIN2, LPL, LPP, LRATD2, LRP1, LRRC4C, LTBR, LUZP2, LYPLAL1, LYSMD4, LYZL2, MACIR, MACROD2, MAD1L1, MAGI2, MALT1, MAN2A2, MAP1B, MAP3K1, MAPK1, MARCHF1, MARCHF4, MAST4, MBL2, MC4R, MCF2L, MECOM, MED24, MED30, MEIS1, MERTK, METTL4, MIA3, MICA, MICB, MLANA, MMADHC, MMP17, MMP24, MOBP, MOG, MORN2, MOV10, MPHOSPH9, MRAS, MRGPRE, MRPL14, MRPL37, MRPS22, MRTFA, MSC, MSRA, MST1, MTF1, MTHFD1L, MTMR3, MTMR7, MUC22, MX2, MYC, MYEOV, MYL2, MYNN, MYO10, MYO16, MYO1D, MYRIP, MYT1L, NAALADL2, NBPF14, NCAM2, NCAN, NCF4, NCKAP5, NDFIP1, NEGR1, NFIA, NFKB1, NFKBIE, NINJ1, NKAIN2, NKAPL, NKX3-1, NOS2, NOTCH4, NPAS2, NPAS3, NPC1, NPR3, NR1H3, NR3C1, NR5A2, NRG1, NRIP1, NRP1, NRXN3, NSD1, NT5C1A, NT5C1B, NT5DC1, NT5DC3, NTNG2, NUCLEOLIN, NUP205, NXPH1, OLFM4, OPA1, OPTN, OR2C3, OSBPL1A, PADI4, PALB2, PARD3, PARD3B, PARP1, PARP8, PAX5, PBRM1, PCBD1, PCDH18, PCDH20, PCDH7, PCDH9, PDE10A, PDE1C, PDE4B, PDE4D, PDE7B, PDE8B, PDGFD, PDLIM5, PDZD2, PECAM1, PELI1, PEPD, PEX14, PEX5L, PFKP, PGM1, PHACTR1, PHF20, PHTF2, PICALM, PIEZO2, PIGU, PIK3C2A, PINX1, PITX2, PKNOX2, PKP1, PLA2G4A, PLA2G6, PLCE1, PLCL2, PLD4, PLEK, PLEKHA7, PLPP3, PLS1, PLSCR5, PMAIP1, PML, POLQ, POU3F1, POU5F1B, PPM1F, PPM1L, PPP1R3B, PPP2R2B, PPP2R5C, PPP4R3B, PRC1, PRDM16, PRKCB, PRKCQ, PRKD2, PRKG1, PRKN, PRL, PRMT6, PROM1, PRRC2C, PRSS3, PSCA, PSMB10, PSMB9, PSMG1, PTBP2, PTER, PTGER4, PTPN2, PTPN22, PTPRD, PTPRG, PTPRR, PTTG1, PVR, PYHIN1, RABGAP1L, RAD51B, RAP1A, RARB, RASGEF1B, RASGRF1, RASGRP1, RASGRP3, RBBP8, RBFOX1, RBMS3, RDH5, REEP5, REL, RELN, RERE, RFC3, RFTN1, RGPD4, RGS14, RGS6, RHOB, RIN3, RIPK2, RIT2, RNF144A, RNLS, RORA, RORB, RPGRIP1L, RPH3AL, RPLP1, RPS6KA4, RPS6KB1, RPTOR, RREB1, RSU1, RUNX1, RUNX3, RYBP, RYR2, SAE1, SALL3, SAMD12, SCARB1, SCN1A, SCPEP1, SDCCAG8, SDHAF4, SDK2, SEC11C, SELL, SEMA4F, SEMA5B, SEMA6A, SERP2, SESN3, SEZ6L, SEZ6L2, SFMBT2, SGCD, SGCG, SH2B3, SHISA6, SIAE, SIRPG, SKAP1, SKAP2, SLAMF6, SLC10A2, SLC14A1, SLC16A8, SLC17A4, SLC22A23, SLC22A3, SLC22A5, SLC26A7, SLC29A3, SLC2A9, SLC30A8, SLC35F4, SLC39A11, SLC39A8, SLC45A2, SLC4A7, SLC6A15, SLCO3A1, SMAD3, SMYD3, SNTB1, SNX7, SOD2, SOD3, SORBS1, SORCS1, SORL1, SOX5, SOX9, SP140, SPIB, SPP2, SPRED2, SPRY2, SPSB4, SPTBN1, SRBD1, ST18, ST3GAL4, ST6GALNAC3, STARD13, STAT3, STAT4, STK10, STOX1, STX17, SUGCT, SUPT3H, SUV39H2, SV2C, SVEP1, SYK, SYNE1, TAAR6, TAFA5, TAGAP, TBC1D8, TBCE, TBL1XR1, TBX3, TBX5, TBXAS1, TCF21, TCF4, TCF7L2, TDRD9, TECRL, TENM2, TENM4, TENT5A, TERT, TET2, TF, TFAP2B, TFCP2L1, TFRC, TGFBR2, TGFBR3, TGM5, THADA, TICAM1, TIPARP, TJP2, TLE4, TLL1, TLL2, TMC2, TMEM163, TMEM182, TMX3, TNFAIP3, TNFRSF10A, TNFRSF11A, TNFRSF1A, TNFRSF21, TNFSF11, TNFSF14, TNFSF15, TNFSF4, TNIP1, TNP1, TNRC6B, TOX2, TOX3, TP53INP1, TP63, TRA, TRAM1L1, TRANK1, TRIB1, TRIB2, TRPM8, TSC1, TSHR, TSPAN18, TTC29, TTLL7, TXNRD2, TYK2, TYR, UACA, UBASH3A, UBE2E3, ULBP3, ULK4, UMOD, UNC13A, UNC5B, USP12, USP25, VAT1L, VAV3, VEZT, VIPR2, VRK1, VRK2, VTI1A, WASL, WDR12, WHRN, WNT3, WNT4, WWOX, XXYLT1, YAP1, ZBED3, ZBTB10, ZBTB17, ZBTB20, ZBTB38, ZBTB40, ZC3HC1, ZDHHC6, ZEB2, ZFAND3, ZFHX3, ZFP36L1, ZFP64, ZHX2, ZMAT4, ZMIZ1, ZNF230, ZNF365, ZNF438, ZNF490, ZNF516, ZNF665, ZNF774, ZNF804A, ZNF98, ZPLD1, ZSWIM6, ZZZ3
Column: pcbi.1004259.s016.txt--candidate_genes

Genes (835): ABCA1, ABCA7, ABCG2, ABL2, ABO, ACHE, ACOXL, ACTA2, ACTL9, ADAD1, ADAM29, ADAMTS14, ADCY9, ADGB, ADGRB3, ADH4, ADO, ADRA1B, AFF1, AFF3, AFM, AGBL1, AIRE, AJAP1, AK8, AKAP7, ALDH2, ALDH7A1, ALPK1, ALPK2, ANK1, ANKRD27, ANKRD55, ANKS1A, ANO2, ANO6, ANP32A, ANXA3, AOPEP, AP3S2, APOBEC4, APOL1, APOM, ARAP1, ARG1, ARHGAP20, ARHGAP31, ARHGAP42, ARHGEF10, ARHGEF37, ARHGEF5, ARID5B, ARL14, ARL8B, ARMC2, ARNT2, ARSB, ASAP1, ASIC2, ASTN2, ASZ1, ATM, ATP2B1, ATP2C2, ATXN1, ATXN2, ATXN7L1, B3GNT2, BACH1, BACH2, BAG3, BAG6, BATF, BCAP29, BICC1, BLK, BLTP1, BMP2, BMP3, BOLL, BRD1, BRINP1, BTD, BTNL2, C11orf71, C1QTNF6, C1orf94, CACNA1D, CACNB2, CACNB3, CALCOCO1, CALN1, CAMK1G, CAMSAP2, CARD11, CARD9, CASP7, CASP8, CASZ1, CBLB, CCDC170, CCDC80, CCDC88C, CCHCR1, CCND2, CCNE1, CCNH, CCNY, CCR1, CCR4, CD244, CD247, CD2AP, CD33, CD80, CD83, CDCA7, CDH12, CDH13, CDH9, CDK6, CDKAL1, CDYL2, CELSR2, CENPU, CENPW, CEP85L, CFAP43, CHRM3, CHRNA3, CHRNB3, CHST9, CIITA, CLC, CLEC16A, CLIC5, CLNK, CLPTM1L, CLU, CMIP, CNDP2, CNKSR3, CNNM2, CNTN4, COBL, COG6, COL11A1, COL27A1, CPEB1, CPNE4, CPQ, CPS1, CRACDL, CRCT1, CREB5, CRP, CRYGC, CSF2RB, CSMD2, CSNK1A1, CTLA4, CTNNA2, CTNNA3, CXCL12, CXCR5, CXXC1, CYCS, CYP17A1, CYP24A1, CYP26A1, CYP2C19, DAB2, DAB2IP, DCD, DCDC2C, DCHS2, DCSTAMP, DDA1, DDAH1, DDC, DDX1, DDX39B, DDX6, DENND1B, DGKH, DGKI, DGKQ, DIO1, DKKL1, DMRT1, DNAH2, DNAH5, DNM1, DNMT3A, DOK6, DPP10, DPP6, DRAM1, EBF1, EBF2, EDC4, EDIL3, EDNRA, EFEMP1, ELL, ELMO1, ENOX1, ENTPD6, EOMES, EPAS1, EPS15, EPS15L1, ERAP1, ERAP2, ERBB4, ERCC4, ESR1, ESRRG, ESYT1, ETS1, EXOC4, EYS, F3, FAM107A, FAM13A, FARP1, FARP2, FAS, FAT1, FBN1, FBN2, FBXL19, FBXO11, FCGR2A, FCRL3, FES, FGFR2, FHL5, FLACC1, FLG, FLT1, FMN1, FMN2, FNDC1, FOXP1, FRMD4A, FRMD4B, FSHR, FSTL4, FTCDNL1, FTO, GAB1, GAB2, GAK, GALNT2, GARNL3, GCH1, GCKR, GLB1, GLI3, GLT6D1, GMPR, GNAT2, GNL3, GPC6, GPR20, GPR35, GPR65, GPSM3, GRB10, GRHL1, GRIA4, GRIK1, GRIN2A, GRIN2B, GRK5, GRM7, GSDMB, GUCY1A1, GZMB, HACE1, HAUS1, HBB, HERC2, HFE, HHEX, HHIPL1, HIGD1C, HIP1, HLA-C, HLA-DOA, HLA-DQA1, HLA-DQA2, HLA-DQB1, HMGA2, HNF1A, HNF1B, HNF4G, HOXB5, HPSE2, HS6ST3, HSD17B12, HUNK, HYCC1, ICOS, ICOSLG, IFIH1, IFNLR1, IGF2BP2, IGFBP3, IKZF4, IL10, IL12A, IL12B, IL13, IL1R2, IL1RAP, IL2, IL22RA2, IL23R, IL25, IL2RA, IL2RB, IL33, IL6R, IL7R, INAVA, INHBA, INHBB, INO80D, INSR, INTS10, IRAG1, IRF8, ISM1, ITGA11, ITGA6, ITGA8, ITGAE, ITGAL, ITIH4, ITLN1, ITPR1, ITPR2, JAK2, JAZF1, KCNE2, KCNE4, KCNH5, KCNH7, KCNK16, KCNK5, KCNMA1, KCNMB2, KCNN3, KCNN4, KCNQ1, KCNQ5, KCNV2, KIAA0513, KIF1B, KIF21B, KIF5A, KIFAP3, KLF14, KLK3, KLRC4, KSR1, LACC1, LAMA1, LAMA2, LAMA3, LAMC2, LCOR, LDAH, LDLR, LEF1, LEPROTL1, LGR6, LHFPL3, LILRA3, LIN28B, LIPC, LMO7, LOXL1, LPA, LPAR3, LPIN2, LRP1, LRP12, LRRC32, LRRC4C, LYSMD4, LYZL2, MACIR, MACROD2, MAD1L1, MAF, MAGI2, MALT1, MAML2, MAMSTR, MAN2A2, MANBA, MAP1B, MAP1LC3B2, MAP3K1, MAP3K14, MAPK1, MARCHF1, MARCHF4, MAST4, MBP, MCCC1, MCF2L, MDM4, MECOM, MED24, MED30, MERTK, MIA, MIA3, MICA, MICB, MIPEP, MLANA, MLN, MMEL1, MMP12, MMP16, MMP17, MMP24, MMP7, MOAP1, MOBP, MORN2, MOV10, MPC2, MPHOSPH9, MPPED2, MRGPRE, MRPL14, MRPL37, MSRA, MST1, MTF1, MTHFD1L, MTMR3, MTMR7, MTNR1B, MUC22, MX2, MYB, MYL2, MYNN, MYO10, MYO16, MYO1D, MYRIP, MYT1L, NAALADL2, NAT2, NCAM2, NCF4, NCKAP5, NDFIP1, NDFIP2, NEGR1, NFIA, NFKB1, NFKBIZ, NINJ1, NINJ2, NKAIN2, NOG, NOS2, NOTCH4, NPAS2, NPAS3, NPC1, NPR3, NR1H3, NR5A2, NRG1, NRGN, NRIP1, NRP1, NRXN3, NSD1, NT5C1A, NT5DC1, NT5DC3, NTNG2, NUP205, NXPH1, OAS1, OR1G1, OR51F1, OSBPL1A, P2RY2, PADI4, PARD3, PARD3B, PARK7, PARP1, PARP8, PAX2, PAX9, PBRM1, PCCA, PCDH1, PCDH9, PCSK9, PDE10A, PDE1C, PDE2A, PDE4D, PDE7B, PDE8B, PDZD2, PECAM1, PEMT, PEPD, PEX10, PEX5L, PFKP, PGM1, PHACTR1, PHF20, PHTF2, PICALM, PIGU, PIK3C2A, PINX1, PKIA, PKNOX2, PKP1, PLA2G4A, PLA2R1, PLCE1, PLCL1, PLCL2, PLD4, PLEK, PLEKHA7, PLEKHG1, PLS1, PMAIP1, PML, POLQ, POLR1H, POLR3B, PPM1A, PPM1F, PPM1L, PPP1R3B, PPP2R2B, PPP2R5C, PPP4R3B, PRC1, PRDX5, PRF1, PRKAA1, PRKCB, PRKCQ, PRKD2, PRKG1, PRKN, PRL, PRLHR, PRMT6, PROCR, PROM1, PRRC2C, PRSS1, PRSS3, PRSS53, PSMB10, PSORS1C1, PTER, PTGER4, PTPN2, PTPN22, PTPRD, PTPRG, PTPRK, PTPRR, PTTG1, PUS10, PVR, PYHIN1, RAB4B, RAD23B, RAD51B, RALY, RAP1A, RARB, RASGEF1B, RASGRP1, RASIP1, RBM38, RBMS1, RBMS3, RBPJ, RBX1, RDH5, REEP5, RELN, RERE, REST, REV3L, RFC3, RFTN1, RFX6, RGS1, RGS14, RGS17, RGS6, RHOB, RIN3, RIT2, RMI2, RNASET2, RND3, RNLS, RORA, RORB, RPGRIP1L, RPS6KA4, RPS6KB1, RPTOR, RREB1, RSU1, RUNX1, RUNX3, RYR2, SAE1, SALL3, SAMD12, SASH1, SBSPON, SCAMP3, SCARB1, SCN1A, SCN7A, SCO1, SDC4, SDCCAG8, SDHAF4, SDK2, SEC16B, SELL, SEMA4F, SEMA5B, SEMA6A, SERINC2, SEZ6L, SEZ6L2, SFMBT1, SFPQ, SGCG, SH2B3, SHISA6, SHTN1, SIAE, SIDT1, SIRPG, SKAP2, SLAIN2, SLAMF6, SLC16A8, SLC17A4, SLC1A1, SLC1A2, SLC22A23, SLC22A3, SLC22A5, SLC28A1, SLC29A3, SLC2A9, SLC30A8, SLC35F4, SLC39A11, SLC39A8, SLC43A3, SLC45A2, SLC6A15, SLCO3A1, SLCO6A1, SMAD3, SMARCA4, SMOX, SMYD3, SNTB1, SOD2, SOD3, SORBS1, SORCS1, SORL1, SOX5, SOX8, SP140, SPON1, SPP2, SPRED2, SPRY2, SPSB1, SPSB4, SPTBN1, SRBD1, ST18, ST3GAL4, ST6GALNAC3, STARD13, STAT4, STK10, STOX1, STX17, STXBP4, SUPT3H, SV2C, SVEP1, SYK, TAB2, TAFA5, TBC1D8, TBCE, TBKBP1, TBX5, TBXAS1, TCF4, TCF7, TDRD9, TECRL, TERT, TET2, TFAP2B, TFCP2L1, TFEB, TFF1, TFRC, TG, TGFBR2, TGFBR3, TGM5, THADA, TIAM1, TICAM1, TJP2, TLE4, TLL1, TLL2, TMC2, TMCO1, TMEM108, TMEM17, TMEM175, TMEM258, TMX3, TNFAIP3, TNFRSF11B, TNFRSF1A, TNFRSF21, TNFSF11, TNFSF14, TNFSF15, TNIP1, TNPO3, TNRC6B, TOMM40, TOP6BL, TOX2, TOX3, TP53INP1, TRAM1L1, TRIM8, TSC1, TSHR, TSPAN18, TSPAN32, TTLL7, TWSG1, TXNRD2, TYK2, TYR, UBASH3A, UBE2E3, UBE2Z, UMOD, UNC5B, VAT1L, VAV3, VEGFA, VIPR2, VRK2, VTI1A, WASL, WDR12, WHRN, WNT3, WWOX, XXYLT1, YAP1, YDJC, ZBTB10, ZBTB17, ZBTB20, ZBTB38, ZC3HC1, ZDHHC21, ZDHHC6, ZEB2, ZFAND3, ZFAND6, ZFHX3, ZFP36L1, ZGPAT, ZMAT4, ZMIZ1, ZNF230, ZNF365, ZNF438, ZNF490, ZNF516, ZNF665, ZNF746, ZNF774, ZNF804A, ZNF804B, ZNF827, ZNF98, ZPLD1, ZPR1, ZSWIM6, ZZZ3
Column: pcbi.1004259.s016.txt--mapped_genes

Paper: PMC4497619 (part 1 of 3)
